Source: Rummagene, which extracts columns of genes from supplementary tables. Genes are given as human symbols even where the study used another organism, and not in the table's order.

Genes (15): SELENBP1 NFKB1 CRP NFKBIA TNFRSF1B PTGER2 TLR4 IL6 TLR2 CD163 ALOX5 IFIT1 SIRPA S100A9 ICAM1
Column: v1.xml-Table_2-Gene; v1.xml-Table_3-Gene

Paper: PMC4289138
